Source: Rummagene, which extracts columns of genes from supplementary tables. Genes are given as human symbols even where the study used another organism, and not in the table's order.

Genes (9): C12orf57, C2, C3, C4A, C5, C6, C7, C9, SUPT20H
Column: 978-3-030-44999-5_Chapter_21.nxml--ID
Caption: The analysis on the retained 65 author-assigned keywords led to **1**  Clusters of topics in I3E for the period 2001–2019C5C2C3C4C12C6C7C8C9C13C1C10C11C14

Paper: PMC7134268
